Gene lists read by software from the paper's tables and supplementary files (Rummagene). Names were converted to human gene symbols, whatever the organism studied; row order is not kept.

Genes (6): GAPDH, GFAP, GNAO1, MAP2, S100B, TH
Column: cells-14-01755.nxml-Table_3-Target_Type

Paper: PMC12651897
